Paper: PMC9335334
Source: Rummagene, which extracts columns of genes from supplementary tables. Genes are given as human symbols even where the study used another organism, and not in the table's order.

Column: pnas.2123065119.sd07.xlsx-DatasetS7-Dataset_S7_Fold_change_of_the_succinylated_site_levels_for_cluster_analysis
Genes (328): AASS, ABCB7, ACAA2, ACAD9, ACADVL, ACAT1, ACOT1, ACOT13, ACOT9, ACSF2, ACSS1, ACTG1, ACTN4, AFG3L2, AGR2, AK4, ALDH18A1, ALDH2, ALDH5A1, ALDH6A1, ALDH7A1, ALDOA, ANXA2, ATAD3A, ATAD3B, ATP5F1A, ATP5F1B, ATP5F1C, ATP5IF1, ATP5MG, ATP5PB, ATP5PD, ATP5PF, ATP5PO, BCAT2, BPHL, CALR, CANX, CARS2, CCT2, CCT5, CCT6A, CCT7, CCT8, CFL1, CKB, CLIC1, CLPP, CLTC, CNP, COPA, COX4I1, COX5B, CPOX, CRYZ, CS, CYC1, D2HGDH, DAP3, DARS2, DBT, DDX39B, DECR1, DGUOK, DHTKD1, DLAT, DLD, DLST, ECH1, ECHDC1, ECHS1, ECI1, ECI2, EEF1G, EEF2, EIF4A1, EIF5A, ENO1, EPCAM, ERLIN2, ETFA, ETFB, FAHD1, FARS2, FASTKD1, FASTKD5, FH, GANAB, GAPDH, GARS1, GATD3, GFM1, GFM2, GLDC, GLS, GLUD1, GOT2, GPI, GPT2, GRPEL1, GSTK1, H1-0, H1-2, H1-5, H2AC14, H2BC17, H2BC9, H4C1, HADH, HADHA, HADHB, HARS2, HDHD5, HIBCH, HMGB1, HMGN2, HNRNPA1, HNRNPA2B1, HNRNPAB, HNRNPC, HNRNPD, HNRNPK, HNRNPU, HSD17B10, HSDL2, HSP90AA1, HSP90AB1, HSP90B1, HSPA1B, HSPA4, HSPA5, HSPA8, HSPA9, HSPD1, HSPE1, IARS2, IDE, IDH2, IVD, KARS1, KPNB1, KRT18, LACTB, LDHA, LDHB, LRPPRC, LRRC59, LYRM4, MAIP1, MCCC1, MCCC2, MCUR1, MDH1, MDH2, MECR, MOCS1, MRM3, MRPL12, MRPL19, MRPL28, MRPL39, MRPL45, MRPL46, MRPL47, MRPS18A, MRPS18B, MRPS18C, MRPS22, MRPS27, MRPS9, MTHFD1, MTHFD2, MTPAP, NADK2, NARS2, NAXE, NDUFA9, NDUFB3, NDUFB6, NFS1, NIPSNAP1, NIPSNAP2, NIPSNAP3A, NME2, NME4, NNT, NPM1, NUCLEOLIN, OAT, OGDH, P4HB, PARK7, PCK2, PCNA, PDHA1, PDHX, PDIA3, PDIA4, PDIA6, PFKP, PFN1, PGAM1, PGK1, PHB1, PHB2, PKM, PLPBP, PMPCA, PMPCB, PNPT1, PPA2, PPIA, PPIB, PPIF, PRDX1, PRDX3, PRDX5, PRDX6, PSMB2, PSMB3, PSMB5, PTMA, PTRHD1, PYCR2, RAN, RAP1A, RARS2, RIDA, RPL10A, RPL11, RPL12, RPL13, RPL13A, RPL14, RPL17, RPL18A, RPL19, RPL22, RPL23, RPL23A, RPL26, RPL27, RPL27A, RPL28, RPL29, RPL3, RPL30, RPL31, RPL32, RPL34, RPL35, RPL35A, RPL37A, RPL4, RPL5, RPL6, RPL7, RPL7A, RPL8, RPLP2, RPS11, RPS13, RPS14, RPS15A, RPS16, RPS17, RPS19, RPS2, RPS20, RPS21, RPS25, RPS27, RPS27A, RPS28, RPS29, RPS3, RPS3A, RPS4X, RPS5, RPS6, RPS7, RPS8, RPS9, RPSA, S100A10, SARS2, SDHA, SERPINH1, SFN, SHMT2, SLC25A1, SLC25A24, SLC25A3, SLC25A4, SLC25A5, SLC25A6, SOD1, SOD2, SQOR, SSBP1, STOML2, SUCLA2, SUCLG1, SUMO2, SUPV3L1, TCP1, THEM4, TMSB4X, TPI1, TRAP1, TST, TUBA1B, TUBB, TUBB4B, TUFM, TXNDC5, TXNRD2, UQCRB, UQCRC2, VDAC1, VDAC2, VDAC3, XRCC5, YARS2, YWHAB, YWHAE, YWHAQ, YWHAZ

Column: pnas.2123065119.sd04.xlsx-DatasetS4-Dataset_S4_Fold_change_of_total_proteins_for_cluster_analysis
Genes (1242): AAMP, AARSD1, AASDHPPT, AASS, ABCB1, ABCC1, ABCC4, ABCE1, ABHD11, ABHD14B, ABHD4, ABT1, ACAA2, ACAD9, ACADSB, ACADVL, ACAT1, ACAT2, ACIN1, ACLY, ACOT7, ACOX1, ACSF2, ACSL3, ACTBL2, ACTN4, ACTR5, ADAM10, ADCY6, ADGRG6, ADH5, ADI1, ADK, ADRM1, ADSL, ADSS2, AGRN, AHCTF1, AHCY, AHSA1, AIMP1, AIMP2, AK2, AK4, AK6, AKAP1, AKR1A1, ALAS1, ALDH18A1, ALDH1B1, ALDH2, ALDH3A2, ALDH6A1, ALDH9A1, ALDOA, ALKBH5, ALKBH7, ANK3, ANKRD40, ANKRD54, ANP32B, ANXA1, ANXA11, ANXA3, ANXA5, AP3M1, APEH, APLP2, APOC3, APP, ARB2A, AREG, ARHGAP35, ARMC6, ARMC8, ARMCX3, ARMH3, ARPC1A, ARPC1B, ARPC3, ASRGL1, ATE1, ATIC, ATOX1, ATP1A1, ATP1B1, ATP5F1A, ATP5F1B, ATP5F1C, ATP5F1D, ATP5MG, ATP5MK, ATP5PB, ATP5PF, ATP5PO, ATP6V1B2, ATP7B, ATXN10, ATXN2L, AURKA, AURKB, B3GAT3, BAG3, BAIAP2, BCAP31, BCKDHA, BET1, BLMH, BOLA2, BPHL, BPNT1, BRD2, BRD3, BRD4, BSG, BTF3L4, BZW1, BZW2, C1orf198, C8orf82, CA13, CAB39, CAD, CALCOCO2, CALD1, CAND1, CAP1, CAPN2, CAPRIN1, CBX3, CCAR1, CCDC43, CCDC51, CCDC6, CCNB1, CCT2, CCT3, CCT4, CCT5, CCT7, CCT8, CD276, CD2AP, CD59, CD81, CDC37, CDC5L, CDH17, CDK1, CDV3, CENPF, CENPH, CEPT1, CFL1, CFL2, CHCHD6, CHORDC1, CHTOP, CHURC1, CIAO1, CKAP4, CLDN3, CLIC1, CLINT1, CLIP1, CLK2, CLSTN1, CLUH, CMAS, CMTR1, CNBP, CNDP2, CNN2, CNN3, CNOT3, COG2, COMMD1, COPB2, COPS2, COPS3, COPS6, COPS8, COQ8A, COX15, COX7A2, COXFA4L3, CPNE3, CPPED1, CPT2, CPVL, CRABP2, CRK, CRKL, CRTAP, CRYBG2, CRYZ, CRYZL1, CSDE1, CSE1L, CSNK2A1, CSNK2A2, CSRP1, CTDSPL2, CTNNA1, CTNNB1, CTPS1, CTSA, CTSD, CTSH, CTSV, CTU2, CUL1, CUL4A, CYB5A, CZIB, D2HGDH, DAB2, DAD1, DAP3, DARS1, DBNL, DBT, DCAF13, DCTD, DCTN2, DCTPP1, DCXR, DDAH1, DDAH2, DDOST, DDR1, DDX10, DDX21, DDX23, DDX27, DDX3X, DDX56, DECR1, DENR, DHCR7, DHODH, DHTKD1, DHX33, DIABLO, DIAPH1, DIDO1, DIP2B, DLAT, DNAJA1, DNAJB1, DNAJC2, DNAJC7, DNAJC9, DNPEP, DPH5, DPP3, DPP4, DPP9, DPYSL3, DSG2, DSTN, DUSP12, DUT, DYNC1H1, DYNC1I2, DYNC1LI1, DYNLT1, EBP, ECHS1, ECI1, ECI2, ECT2, EEA1, EEF1A1, EEF1B2, EEF1D, EEF1G, EEF2, EGFR, EHD1, EIF1, EIF2A, EIF2B2, EIF2B3, EIF2B5, EIF2S3, EIF3A, EIF3B, EIF3C, EIF3E, EIF3F, EIF3I, EIF3J, EIF3L, EIF3M, EIF4A1, EIF4A2, EIF4B, EIF4G1, EIF4H, EIF5, EIF6, ENO1, ENOPH1, ENSA, EPB41, EPS8, ERC1, ERF, ERG28, ERH, ERLIN2, ESCO2, ESD, ETF1, ETFA, ETFB, EXT2, EZH2, EZR, FADS1, FAHD1, FAHD2A, FAIM, FAM162A, FARSA, FARSB, FASN, FASTKD4, FAT1, FAU, FBLN1, FBXO2, FBXO22, FBXO30, FCGRT, FDFT1, FDXR, FEM1B, FGFR4, FHL2, FKBP1A, FKBP4, FKBP8, FLNA, FLNB, FLNC, FMNL2, FN1, FNDC3A, FNTA, FNTB, FSCN1, FUT8, FXR1, G6PC3, GABARAP, GALE, GALNT2, GAMT, GAPDH, GATB, GATD3, GBA1, GCHFR, GCSH, GDI2, GEMIN5, GFUS, GGH, GGNBP2, GID8, GIGYF2, GLA, GLE1, GLRX3, GLS, GLUD1, GMDS, GMPS, GNAS, GNG12, GNL3, GNPDA1, GNPNAT1, GOLM1, GOLT1B, GORASP2, GOT1, GPC3, GPCPD1, GPD2, GPRIN1, GPS1, GPT2, GRK2, GRPEL1, GRPEL2, GSPT1, GSPT2, GSS, GSTK1, GSTO1, GSTP1, GSTZ1, GTF3C1, GTPBP10, GTPBP6, H1-10, H1-4, H1-5, H2AC18, H2BC17, H2BC9, H4C1, HACD3, HADH, HADHA, HADHB, HARS1, HAX1, HDAC6, HDDC2, HDGF, HDHD5, HECTD1, HELLS, HEXB, HEXIM1, HFE, HGH1, HIBADH, HIBCH, HIP1R, HKDC1, HLTF, HMGB1, HMGB2, HMGCL, HMGCR, HMGCS1, HMGCS2, HNF1B, HNRNPA2B1, HNRNPC, HNRNPL, HNRNPLL, HNRNPU, HP1BP3, HPRT1, HSD17B10, HSD17B11, HSD17B2, HSD17B7, HSP90AA1, HSP90AB1, HSPA1A, HSPA4, HSPA6, HSPA8, HSPA9, HSPD1, HSPE1, HSPH1, HTRA2, HTT, HYPK, IARS2, ICAM1, IDH1, IDH2, IDH3G, IFNGR1, IGBP1, IGF2BP3, IGF2R, IK, ILK, ILKAP, IMMT, IMPDH2, INPP5A, INTS7, IPO4, IPO5, IPO7, IPO9, IRF2BP2, ISOC1, ITGAV, ITPA, ITPR3, IYD, JPT1, JPT2, KARS1, KDM3B, KEAP1, KIF20A, KIF20B, KIF21A, KIF22, KIF2C, KIF4A, KIF5B, KIFC1, KLC1, KLF5, KPNA2, KPNB1, KRR1, KTN1, L2HGDH, LACTB2, LAMB3, LASP1, LCOR, LCP1, LDHA, LDHB, LEMD2, LETMD1, LGALS2, LGALS3, LGALS3BP, LGALSL, LIG3, LIMS1, LMAN2, LMNA, LMNB1, LMNB2, LPP, LRP1, LRP2, LRWD1, LSM12, LTA4H, LUC7L, LUC7L2, LY75, MACF1, MACROH2A1, MAN1A1, MAP1S, MAPK1IP1L, MAPKAPK2, MAPRE1, MAT2A, MAU2, MAZ, MBD3, MBNL3, MCCC2, MCM2, MCM4, MCM6, MCM7, MCM8, MCMBP, MCU, MDH1, MDH2, MDK, MDN1, ME1, ME2, ME3, MED15, MED24, MED29, MEMO1, METAP2, METTL1, METTL15, MGME1, MGMT, MGST2, MIA2, MIA3, MIMS2, MKI67, MKLN1, MLKL, MMP14, MMS19, MMUT, MOB4, MOCS1, MON2, MORF4L1, MOV10, MPHOSPH10, MRI1, MRPL16, MRPL22, MRPL30, MRPL37, MRPL4, MRPL41, MRPL50, MRPS14, MRPS25, MRPS31, MRPS35, MRPS7, MRS2, MSH6, MT-ND4, MTCH2, MTDH, MTHFD1, MTIF3, MTPAP, MTPN, MUC13, MYBBP1A, MYG1, MYH9, MYL6, MYL9, MYO1B, MYO1C, MYO1D, MZT1, N4BP2, NAA10, NAA15, NADK2, NAGK, NAMPT, NANS, NAP1L1, NAP1L4, NARS2, NASP, NCAPD3, NCAPG, NCBP2AS2, NCK1, NCLN, NDRG1, NDUFA12, NDUFA6, NDUFAF7, NDUFB9, NDUFS1, NDUFS4, NDUFS8, NDUFV3, NECTIN3, NEK6, NEMF, NEU1, NFKB2, NFU1, NFXL1, NHSL3, NIBAN2, NIPSNAP1, NKRF, NLE1, NME1, NME2, NOC2L, NOC3L, NOL6, NOL9, NOM1, NOMO2, NOP14, NOP2, NOP58, NOP9, NPEPPS, NRBF2, NRBP1, NRCAM, NRDC, NSFL1C, NT5DC1, NUBPL, NUCKS1, NUDT15, NUDT5, NUMA1, NUP155, NUP205, NUP210, NUP35, NUP54, NUSAP1, NUTF2, OAT, OGDH, OGFOD1, OGT, OLA1, OPA1, OSBPL3, OSGEPL1, OTUB1, PA2G4, PAAF1, PACSIN2, PAFAH1B1, PAFAH1B2, PAIP1, PAIP2, PAK1, PARK7, PATJ, PATZ1, PBDC1, PBK, PBRM1, PBXIP1, PC, PCBD1, PCBP2, PCCA, PCCB, PCF11, PCIF1, PCK2, PCMT1, PCNA, PCYOX1, PCYT1A, PDCD10, PDCD11, PDCD2, PDCD4, PDHX, PDIA6, PDLIM1, PDLIM5, PDLIM7, PDP1, PDS5B, PDXK, PEA15, PEBP1, PELP1, PEPD, PEX5, PFAS, PFDN1, PFDN2, PFDN5, PFDN6, PFKM, PFKP, PFN1, PGAM1, PGAM5, PGD, PGK1, PGM1, PGP, PGRMC1, PHACTR2, PHAX, PHF6, PHLDA2, PHLDB2, PHPT1, PIN1, PIP4P1, PIR, PITPNA, PKM, PKP2, PLA2G2A, PLAA, PLEC, PLEKHF2, PLIN2, PLK1, PLOD2, PLRG1, PLS3, PM20D2, PMPCA, PMPCB, PNN, PNPLA6, PNPO, PNPT1, POFUT1, POLDIP3, POLG2, POLR1A, POLR1B, POLR1D, POLR3A, POLR3C, POMP, PPA1, PPAN, PPIA, PPIL1, PPM1G, PPOX, PPP1R9B, PPP2CA, PPP2CB, PPP2R1A, PPP2R5D, PPP4R1, PPT2, PRC1, PRDX1, PRDX3, PREP, PRG4, PRKDC, PRMT1, PRMT3, PRMT5, PROCR, PROM1, PRPF3, PRPF38A, PRPF6, PRPS2, PRPSAP1, PSAP, PSIP1, PSMA1, PSMA4, PSMA5, PSMA6, PSMA7, PSMB1, PSMB3, PSMC1, PSMC2, PSMC3, PSMC4, PSMC5, PSMD1, PSMD10, PSMD11, PSMD12, PSMD13, PSMD2, PSMD3, PSMD4, PSMD5, PSMD6, PSMD7, PSME3, PSPC1, PTCD3, PTGES3, PTPMT1, PTRH1, PTRH2, PTRHD1, PURB, PUS3, PWP1, PXN, PYCR1, PYCR2, PYGB, PYGL, PYM1, QARS1, QNG1, RAB11B, RAB32, RAB33B, RAB6A, RABEP2, RABEPK, RACGAP1, RACK1, RAD23B, RALB, RANBP1, RANBP3, RANBP9, RAPH1, RARS1, RBBP8NL, RBM12, RBM28, RBX1, RCC2, RCN1, RDH11, RDX, REPS1, REXO4, RFC4, RGS10, RHOBTB3, RHOC, RHOF, RHOT2, RING1, RIOK1, RIOK2, RIOX2, RLF, RNF113A, RNF114, RNF169, RNF7, RNH1, RNPEP, RP2, RPA1, RPAP3, RPE, RPF1, RPIA, RPL12, RPL13A, RPL15, RPL18A, RPL19, RPL24, RPL37A, RPL38, RPL39, RPL4, RPL7A, RPL8, RPL9, RPLP2, RPS10, RPS11, RPS13, RPS14, RPS15A, RPS16, RPS18, RPS19BP1, RPS2, RPS20, RPS21, RPS23, RPS27, RPS29, RPS3, RPS3A, RPS8, RPS9, RPSA, RPUSD3, RRBP1, RRM1, RRP12, RRP1B, RRP9, RTCB, RTF2, S100A16, SAAL1, SAE1, SAFB2, SAMHD1, SARS1, SBDS, SCAMP3, SCML2, SCP2, SCRN1, SDC4, SDHA, SDHB, SDR39U1, SEC11A, SEC16A, SEC24A, SEC63, SEPTIN11, SEPTIN7, SEPTIN8, SEPTIN9, SERBP1, SERPINB1, SERPINH1, SET, SETD3, SFXN2, SGTA, SH2D4A, SH3BGRL2, SH3PXD2B, SHMT1, SHMT2, SHPK, SIN3A, SLC12A2, SLC12A7, SLC16A3, SLC25A1, SLC25A11, SLC25A15, SLC25A22, SLC25A24, SLC25A5, SLC2A1, SLC38A2, SLC39A10, SLC3A2, SLC4A7, SLIRP, SMARCA5, SMARCAD1, SMC1A, SMC3, SMCHD1, SMPD4, SMS, SMU1, SMYD5, SNAP23, SND1, SNRNP70, SNU13, SNX17, SNX3, SNX5, SOAT1, SOX9, SPRY4, SQOR, SQSTM1, SRA1, SRC, SRGAP1, SRM, SRPK1, ST13, STAG2, STAMBP, STARD7, STIM1, STIP1, STK24, STOML2, STON2, STRAP, STRBP, STX3, SUB1, SUCLA2, SUCLG1, SUDS3, SUGT1, SUMO1, SUN1, SUN2, SUPV3L1, SURF2, SYMPK, SYNE2, TAGLN, TAGLN2, TALDO1, TARBP2, TARS1, TAX1BP3, TBCA, TCEA1, TCOF1, TDRKH, TECR, TEFM, TES, TEX10, TFB2M, TFG, TFRC, TGFBI, TGFBR2, TGM2, THAP11, THBS1, THOC1, THOC5, THOC7, THOP1, THUMPD1, TIMM44, TKT, TLN1, TMEM126B, TMEM165, TMEM33, TMEM41B, TMEM63A, TMEM68, TMEM70, TMPO, TMSB10, TMT1A, TMTC3, TMX1, TNS3, TOLLIP, TOMM34, TOMM5, TOP1, TOP2A, TOP2B, TOR1AIP1, TOR1AIP2, TP53I3, TPD52L2, TPI1, TPM1, TPM3, TPM4, TPMT, TPR, TPT1, TPX2, TRABD, TRAFD1, TRAP1, TRIM25, TRIM28, TRIM56, TRIP6, TRMT10C, TRMT6, TRNT1, TSN, TSNAX, TSR3, TST, TSTD1, TTC1, TTC27, TTC9C, TUBA1B, TUBA1C, TUBAL3, TUBB, TUBB2A, TUBB2B, TUBB4B, TUBB6, TUBB8, TUBGCP3, TUFM, TWF1, TWSG1, TXLNA, TXLNG, TXN, TXNDC17, TXNRD2, UBA5, UBA6, UBAP2L, UBE2A, UBE2C, UBE2K, UBE2L3, UBE2N, UBE2Z, UBE3A, UBR7, UBTF, UBXN4, UCHL1, UCHL5, UGDH, UGP2, UGT2A3, UHRF2, UQCC2, UQCRQ, USP15, USP22, USP24, USP36, USP47, UTP11, UTP14A, UTP15, UTP3, UTP6, VARS1, VASP, VAV2, VBP1, VCL, VEZT, VMP1, VPS26A, VPS26B, VPS37A, VPS4A, VTN, WARS1, WDR1, WDR3, WDR36, WDR43, WDR46, WDR6, WDR70, WDR77, WNK1, XPO5, YWHAE, YWHAH, YWHAQ, YWHAZ, YY1AP1, ZBED1, ZC3H11A, ZC3H15, ZC3HAV1, ZC3HAV1L, ZCCHC9, ZFAND1, ZFR, ZNF22, ZNF428, ZNF451, ZNF511, ZNF574, ZNF579, ZNF593, ZNF598, ZNF629, ZNF638, ZNF787, ZNHIT6, ZNRD2, ZPR1, ZYG11B, ZYX

Column: pnas.2123065119.sd05.xlsx-DatasetS5-Dataset_S5_Fold_change_of_succinyl-protein_for_cluster_analysis
Genes (87): ACAD9, ACSL3, ACTA1, ANXA3, ATIC, BSG, CAPRIN1, CCT5, CFL1, CLIC1, CNBP, CSNK2A1, DNAJA1, DYNLL1, EEF1A1, EEF1G, EEF2, EIF3C, ETFB, FASN, FKBP4, FLNA, FLNB, G3BP1, GAPDH, GFM2, GPD2, GSTP1, H1-2, H2BC12L, H2BC13, H2BC4, H2BC5, H2BC9, H3C1, H4C1, HADHB, HMGA1, HMGB3, HNRNPH3, HNRNPK, HNRNPU, IPO5, ITGA2, LDHB, MARCKS, MAT2A, METAP2, MTHFD1, MYL6, NACA, NAP1L1, NEMF, NOC2L, OSBP, P4HB, PABPC1, PEBP1, PFKP, PPP2R1A, PREP, PRPS1, PSMC1, PSMD11, PTPN11, PTRHD1, PUM3, RACK1, RBBP7, RPL27A, RPL38, RPS10, RPS13, RPS2, RPS9, SARS2, SSRP1, SUCLG1, TAGLN, TAGLN2, TMSB10, TOP2A, TPT1, TRIM23, TUBA1A, TUBB, UBE2D3
